Paper: PMC8899518
Gene lists read by software from the paper's tables and supplementary files (Rummagene). Names were converted to human gene symbols, whatever the organism studied; row order is not kept.

Column: Table1.XLSX-Sheet1-TableS1_Immune_Cells_Gene_Set_Used_for_Enrichment_Analysis
Caption: Click here for additional data file
Genes (767): ABAT, ABCA1, ABCB1, ABCD1, ABHD3, ABTB1, ACADM, ACAP1, ACP5, ACTG1, ACTN4, ACTR3, ADA2, ADAM12, ADAM28, ADAM8, ADAMTS12, ADAMTS3, ADCY9, ADGRE1, ADGRE3, ADRM1, AHCYL1, AHCYL2, AHNAK, AHSA1, AICDA, AIF1, AIM2, AKNA, AKR7A3, AKT3, ALCAM, ALDH1A2, ALDH3A2, ALDH9A1, ALOX15, AMPD2, AMT, ANK1, ANKRD22, ANXA5, APOBEC3A, APOL3, AQP3, AQP9, ARHGAP10, ARHGAP15, ARHGAP25, ARL1, ASB2, ASGR1, ASGR2, ATIC, ATM, ATP10D, ATP5F1A, ATP5F1B, ATP5MG, ATP6V1A, ATP6V1B2, AXL, B3GALNT1, B3GALT2, B3GAT1, BACH2, BASP1, BBS12, BCL11B, BCL2, BCL2L1, BCL6, BIRC3, BIRC5, BLK, BMI1, BRIP1, BST1, BST2, BTN2A2, BTN3A2, BTNL8, BZW2, C1GALT1C1, C1QB, C1QC, C1orf162, C1orf54, C2CD4A, C2CD4B, C3AR1, C5AR2, C5orf15, CA2, CALD1, CAMTA1, CAPG, CAPZA1, CARD8, CASP3, CASP5, CASQ1, CAVIN2, CBX6, CCDC88A, CCL1, CCL13, CCL14, CCL18, CCL20, CCL21, CCL23, CCL26, CCL3L1, CCL3L3, CCL4, CCL5, CCNA1, CCNA2, CCNB1, CCR2, CCR5, CCR7, CCR9, CCT6B, CD101, CD109, CD14, CD151, CD160, CD180, CD19, CD1D, CD2, CD200, CD207, CD209, CD22, CD27, CD300E, CD300LB, CD300LF, CD302, CD33, CD36, CD37, CD38, CD3D, CD3E, CD3G, CD4, CD40, CD47, CD48, CD52, CD53, CD55, CD59, CD6, CD63, CD68, CD69, CD7, CD70, CD72, CD79B, CD83, CD84, CD86, CD8A, CD96, CDA, CDC25C, CDC5L, CDC7, CDH2, CDH3, CDHR1, CDK5, CDK5R1, CDKN3, CEACAM3, CEACAM8, CEBPA, CENPF, CETN3, CFHR3, CFL1, CFLAR, CFP, CHRM3, CHST12, CHST15, CLCN5, CLEC10A, CLEC17A, CLEC1A, CLEC4A, CLEC4C, CLEC5A, CLEC7A, CLEC9A, CLIC2, CLIC3, CLTB, CMA1, CMKLR1, CNPY3, CNPY4, CNR1, CNR2, COL23A1, COL4A1, COL4A4, COL5A3, COX7A2L, CPA3, CPM, CR2, CREB1, CREB3L4, CREB5, CRTAM, CRTC2, CRTC3, CRYBB1, CSE1L, CSF1, CSF1R, CSF2, CSF2RA, CSF3R, CSNK2A2, CSRP2, CSTA, CSTB, CTBS, CTPS1, CTSD, CTSG, CTSS, CTSZ, CXCL1, CXCR1, CXCR2, CXCR4, CXCR6, CYBB, CYLD, CYP27A1, CYP27B1, CYRIA, CYTH1, DAB1, DAB2, DACH1, DAPK1, DAPK2, DAPP1, DARS1, DAXX, DAZAP2, DBNL, DCAF12, DDX17, DDX55, DEPDC5, DGKH, DHFR, DLC1, DLEU7, DLL4, DNAJC12, DOC2B, DOCK9, DPP4, DPYD, DRC2, DUSP14, DUSP2, DUSP6, DYNLL1, DYRK2, EGR3, EIF1, EIF3M, EIF4A1, ELMO2, ELMOD3, EMP1, EMP3, ENC1, ENG, ENPP1, ENTPD5, ERBB3, ESCO2, ETS1, EVI5, EXO1, EXOC6, EXOSC9, EZH2, F11R, F12, F13A1, FABP1, FABP5, FADD, FASLG, FBXO30, FCAR, FCER1A, FCER1G, FCGR1A, FCGR2A, FCGR2B, FCGR2C, FCGR3A, FCGR3B, FCN1, FCRL1, FCRL2, FCRL3, FCRL4, FCRL5, FCRL6, FCRLA, FERMT3, FES, FFAR2, FGF18, FGF2, FGF7, FKBP4, FLT3LG, FN1, FOSB, FOSL1, FOXP3, FPR1, FPR2, FRAT2, FRMD4A, FST, FSTL1, FTL, FUCA1, FURIN, FUT4, FUT5, FYN, FZD2, FZR1, GAB3, GABARAP, GASK1B, GATA2, GATA3, GATM, GBP3, GDE1, GEMIN6, GFPT2, GIPR, GLIPR1, GLS2, GLUD1, GM2A, GMPR, GNAI1, GNG7, GNLY, GPR137B, GPR18, GPR183, GPR25, GPR27, GPR65, GPRC5C, GPSM3, GPT2, GPX1, GRB2, GREM2, GRIN1, GSS, GSTA4, GUSB, GZMA, GZMH, GZMK, GZMM, HAL, HAPLN3, HAVCR1, HDAC9, HDC, HDGFL2, HELLS, HEY1, HIGD1A, HIVEP2, HK3, HLA-DMB, HLA-DOB, HLA-DPA1, HLA-DPB1, HLA-DQA1, HLA-DQA2, HLA-E, HNMT, HOXA1, HRH1, HS2ST1, HS3ST1, HSD11B1, HSPA4, HSPA6, HSPB6, HTR2B, HUNK, HVCN1, IARS1, ICAM2, ICAM3, IDH3A, IFI16, IFITM2, IFT80, IGF1, IGF2, IGFBP5, IGSF6, IKZF1, IL10RB, IL12A, IL17A, IL17C, IL17F, IL17RA, IL17RC, IL17RE, IL18BP, IL1RN, IL21R, IL23A, IL26, IL2RB, IL32, IL34, IL3RA, IL4R, IL5RA, ILDR1, INKA2, INPP5F, IRAG2, IRF1, ISM2, ITGA2B, ITGA4, ITGA9, ITGAL, ITGAM, ITGB1, ITGB2, ITGB4, ITIH2, ITK, IVNS1ABP, KANK2, KDM4C, KIF11, KIR2DL1, KIR2DL2, KIR2DL3, KIR2DS1, KIR2DS2, KIR2DS4, KIR2DS5, KIR3DL1, KIR3DL2, KIRREL3, KLF5, KLHL21, KLHL7, KLRC1, KLRF1, KLRG1, KNTC1, KRT23, KRT80, KRT86, L1CAM, LAIR2, LAMC1, LAMP2, LAMP3, LCK, LCORL, LDB3, LGALS1, LGMN, LILRA5, LILRB5, LIME1, LIPA, LMNB1, LONRF3, LRP1, LRRC32, LRRC42, LSP1, LST1, LTC4S, LTK, MAGED1, MAK, MAN1B1, MAPK7, MARCKSL1, MARCO, MBP, MC5R, MDH1, METRNL, METTL21A, MFAP3L, MGAM, MICA, MICAL3, MICB, MINPP1, MLST8, MMD, MMP12, MMP15, MMP25, MNDA, MOCOS, MPL, MPZL1, MRC1, MS4A1, MS4A2, MS4A6A, MSRB1, MYC, MYL6B, NAA16, NCAM1, NCF1, NCOA4, NCR1, NCR2, NDUFB9, NEFL, NFATC2IP, NFKBIA, NIBAN3, NKG7, NME8, NOL11, NOS2, NOTCH3, NPL, NR4A3, NRP1, NRP2, NTRK1, NUCB2, NUF2, OFD1, OGT, OSBPL1A, P2RX5, P2RY10, P2RY14, PARVG, PDCD1, PDCD1LG2, PDCD6, PDE4B, PDE6C, PDGFRL, PDIA4, PDPN, PELO, PGGHG, PHLDA1, PHRF1, PIK3IP1, PILRA, PKD2L2, PKM, PLA2G4A, PLAU, PLEK, PNOC, PNPLA6, PORCN, PQBP1, PRC1, PRDX1, PROK2, PRSS23, PSAP, PSAT1, PSMC4, PTGDR2, PTGER2, PTGES2, PTGIR, PTGS1, PTGS2, PTRH2, RAB1A, RAB27B, RAB38, RAE1, RAET1E, RALB, RARA, RBMS3, RCSD1, RDX, REPS1, RETNLB, RETREG1, RGS1, RGS16, RHOA, RNASE2, RNASE3, RNF125, RNF128, RNF141, RPL37A, RPS24, RPS7, RPS9, RRAGD, RRP12, RTKN2, RUBCN, RUNX2, RYR1, S100A12, S100A4, S100A8, S100A9, SAMSN1, SAV1, SCG2, SDCBP, SEC14L1, SELE, SELL, SELP, SERTAD2, SETD7, SFXN3, SH2D6, SH3KBP1, SIGLEC1, SIGLEC10, SIGLEC14, SIGLEC5, SIGLEC6, SIGLEC7, SIGLEC8, SIGLEC9, SIK1, SIRPA, SIRPG, SIT1, SKAP1, SLA, SLAMF9, SLC15A3, SLC18A2, SLC25A37, SLC35B3, SLC6A4, SLC7A7, SMAD4, SMCO4, SNURF, SORL1, SOX5, SP100, SPCS3, SPIB, SPP1, SRA1, ST3GAL6, ST8SIA4, STAB1, STAC, STAP1, STAT5A, STAT5B, STEAP4, STX4, SYNM, TACSTD2, TAGAP, TAL1, TBX21, TCL1A, TEX264, TFEC, THBD, THUMPD2, TIGIT, TIMM13, TIPIN, TLR8, TLR9, TMBIM6, TMED2, TMPRSS3, TNFAIP2, TNFRSF10C, TNFRSF11A, TNFRSF17, TNFRSF1A, TNFRSF6B, TNFSF14, TNIP2, TOGARAM2, TOX4, TPK1, TRADD, TRAF1, TRAF3IP2, TRAT1, TREM1, TREM2, TREML1, TREML4, TRIB2, TSLP, TXNIP, TYRO3, UBA52, UBASH3A, UBD, ULBP1, UPK3A, UPP1, UQCRB, USP9Y, VCAM1, VIM, VNN1, VNN2, WIPF1, WNT5B, XPO6, XRCC6, YBX2, ZAP70, ZCCHC2, ZCRB1, ZEB2
